Source: Rummagene, which extracts columns of genes from supplementary tables. Genes are given as human symbols even where the study used another organism, and not in the table's order.

Genes (10): CA10, CA9, CA4, CA8, CA5A, CA3, CA7, CA1, CA6, CA2
Column: ijms-25-06773.nxml-Table_1-Unnamed_0

Paper: PMC11204022
